Gene lists read by software from the paper's tables and supplementary files (Rummagene). Names were converted to human gene symbols, whatever the organism studied; row order is not kept.

Genes (6): GAPDH IL18 IL1B PPARA PPARGC1A TRPA1
Column: MI2021-4736670.nxml--Target

Paper: PMC8645395
